Paper: PMC4467427
Source: Rummagene, which extracts columns of genes from supplementary tables. Genes are given as human symbols even where the study used another organism, and not in the table's order.

Column: oncotarget-06-6136-s001.pdf-0-Genes
Caption: there was a small increase in the rounding of cells over a 24 period (**Supplementary Fig. S1**)
Genes (14): APLN, ATF3, CAMKK2, DDIT3, FKBP5, GAPDH, MCCC2, MYC, NKX3-1, OR51E1, SQSTM1, TM4SF1, TMPRSS2, TSPAN7

Column: oncotarget-06-6136-s001.pdf-2-Gene_symbol
Caption: there was a small increase in the rounding of cells over a 24 period (**Supplementary Fig. S1**)
Genes (27): ABCC4, AMD1, AR, ATAD2, ATF3, AURKA, AZGP1, CALM3, CAST, CBX1, CCND1, CDKN1A, CEBPB, DCTPP1, DHCR24, E2F1, ERBB2, ERBB3, ETV1, ETV5, FAM174B, FEN1, FKBP5, GDF15, HMGB2, HSPA5, IGF1R

Column: oncotarget-06-6136-s001.pdf-3-IGFBP3
Caption: there was a small increase in the rounding of cells over a 24 period (**Supplementary Fig. S1**)
Genes (31): IL1R1, JMJD1C, KAT2B, KLK2, KLK3, KRT14, LMNB1, MAOA, MCM2, MCM4, MDM2, MME, MRAS, MSMB, MTA2, NCOR1, NDRG1, NKX3-1, PA2G4, PARK7, PGC, PIK3R1, PMEPA1, PRKCD, REPS2, RHOB, RNF6, RRM2, RUVBL1, SETD7, SHBG

Column: oncotarget-06-6136-s001.pdf-4-Unnamed_0
Caption: there was a small increase in the rounding of cells over a 24 period (**Supplementary Fig. S1**)
Genes (25): NELFCD, SHC1, SIRT1, SLC45A3, SMAD1, SMARCA4, SNAI2, SPDEF, SREBF1, SVIL, TACC2, TARP, TGIF1, TMPRSS2, TNFAIP2, TPD52, TRIM68, TUBB3, UBE2L3, VEGFA, VIM, ZBTB1, ZBTB16, ZMIZ1, ZWINT

Column: oncotarget-06-6136-s001.pdf-6-KCNN2
Caption: there was a small increase in the rounding of cells over a 24 period (**Supplementary Fig. S1**)
Genes (14): CALD1, DDX21, DOCK3, GCLM, GRK1, HMMR, INVS, LYST, NOL7, OPTN, RAB3B, RDX, SQSTM1, SYNE2

Column: oncotarget-06-6136-s001.pdf-7-Gene_symbol
Caption: there was a small increase in the rounding of cells over a 24 period (**Supplementary Fig. S1**)
Genes (6): AKT1, CAMKK2, CCNE1, DCAF6, FLNA, MYC
